Paper: PMC8774506
Gene lists read by software from the paper's tables and supplementary files (Rummagene). Names were converted to human gene symbols, whatever the organism studied; row order is not kept.

Column: genes-13-00042.nxml--Epi-Partner
Caption: deubiquitinase activity and ability to team up through direct interactions with several epigenetic players (**Table 1**)  Role of HAUSP in the regulation of epigenetic players and related eventsUHRF1TRAF-like domain(UBL1-2) domainsDNMT1UBL domains (residues 560–1102)TIP60CBPMLL5EZH2LSD1PHF8
Genes (7): DNMT1, EZH2, KAT5, KDM1A, KMT2E, PHF8, UHRF1
